Paper: PMC4774101
Gene lists read by software from the paper's tables and supplementary files (Rummagene). Names were converted to human gene symbols, whatever the organism studied; row order is not kept.

Column: 13024_2016_87_MOESM5_ESM.xlsx-Table_S13-List_of_DEGs_known_to_be_related_to_vitamin_D_action
Genes (751): AASS ABCA1 ABCC3 ABCD2 ACAA2 ACACA ACAT2 ACSL1 ACSL4 ACTA1 ACTA2 ACVRL1 ADA ADAM17 ADAMTS1 ADAMTS9 ADRA1B ADRA1D ADRB3 AEBP1 AFP AGPAT2 AGT AHCY AHR AHRR AK2 AKR1B10 ALDH1A3 ALDOA ALDOB ALOX5 ALOX5AP ALPL AMPH ANTXR1 ANXA1 ANXA2 APLN APOA2 APOBEC3B APOC2 APOE AQP5 AR ARHGAP1 ARHGDIB ARID3A ARL4C ARNT2 ARTN ASPM ATF3 ATG9A ATM ATP5F1B ATP7A AURKB AVP AXIN2 AXL B2M B4GALT1 BAK1 BATF BATF2 BCL11A BCL2A1 BCL3 BDNF BHMT BIRC5 BLNK BMF BMP4 BMP6 BNIP3 C1QA C1QB C1QTNF12 C1R C3AR1 CA9 CABIN1 CACNA1S CALHM6 CAMP CAPN2 CASP4 CASP8 CAT CAV2 CCK CCL17 CCL2 CCL3L3 CCL4 CCL5 CCN4 CCNC CCNG2 CCNH CCNT1 CD14 CD1D CD244 CD274 CD3G CD40LG CD44 CD55 CD63 CD68 CD74 CD80 CD82 CD83 CD86 CD9 CDH1 CDKN1A CDKN2A CDON CEBPA CEBPD CENPA CFH CFI CFTR CH25H CHAT CHGA CHL1 CHRD CHRM3 CHRNA2 CHRNB4 CISH CLDN2 CLIC5 CMPK2 CNGA2 CNOT4 COBL COL18A1 COL1A2 COL6A3 CPB2 CPLX2 CPT1A CPT2 CREB1 CREM CRHR1 CRIPTO CRP CRYAB CRYBB1 CSF1 CSF1R CSF2 CSHL1 CSK CST7 CSTA CTF1 CTSB CTSC CTSD CTSE CTSH CTSK CTSS CTSZ CXCL10 CXCL12 CXCL13 CXCL16 CXCL6 CYBA CYBB CYBRD1 CYC1 CYCS CYLD CYP17A1 CYP1B1 CYP2C9 CYP2J2 CYP4A11 DAB2 DARS1 DAXX DBH DBI DDX3X DDX5 DECR2 DHRS1 DLAT DLC1 DLEC1 DLK1 DLX3 DMTF1 DNAJC21 DOK5 DTX3 DUSP2 DUSP4 DVL3 DYRK1B EDN1 EDN2 EFNA1 EGF EGLN1 EGR1 EGR2 EHD4 EHHADH EIF5A2 ENPP1 ENPP2 EOMES EPAS1 EPHA7 EPHX1 EPHX2 ERBB4 ERRFI1 ESR1 ESR2 EZR F10 F11R F8 FANCD2 FAS FBLN5 FCER1G FCGR1A FCGR2B FERMT2 FES FFAR2 FGF10 FGF2 FGF23 FGFR2 FGFR4 FGL2 FHL3 FLNA FLNC FMN2 FOS FOSB FOSL2 FOXC1 FOXC2 FTL FUCA1 FUT7 GAD1 GAPDH GAS1 GATA4 GBE1 GBP2 GBP5 GBP6 GCHFR GCK GDI1 GFAP GFPT2 GIGYF1 GJD2 GLIPR1 GLS GNAI2 GNAO1 GOT1 GP1BB GRIA2 GRIN1 GRM1 GRN GSTA5 GSTM3 H4C16 HADHA HAS2 HCK HDAC9 HDGF HIVEP1 HK2 HLA-A HLA-DMB HLA-DQA1 HLA-DRB5 HLA-E HLA-G HMBS HMGA1 HMGCS2 HMOX1 HNRNPA2B1 HOMER1 HOXB1 HPSE HSD11B1 HSPA4 HSPA8 HSPB1 IFI16 IFI35 IFIH1 IFIT1 IFIT1B IFIT3 IFITM3 IFNA4 IFNAR2 IFNG IFNGR1 IGF1 IGF1R IGF2 IGFBP2 IGFBP5 IKZF2 IL10RA IL13RA2 IL16 IL17RA IL1B IL21R IL33 IL33R IL3RA IL4R IL6R IL7R IL9R INHBA INMT INPP5D INSIG2 INSR INSRR IRF1 IRF5 IRF6 IRF8 IRF9 IRS1 IRX1 IRX3 ISG15 ITGA1 ITGAM ITGAX ITGB2 ITGB3 ITGB5 ITGB8 JRK JUN KAT2B KCND3 KCNJ3 KCNQ2 KDR KHSRP KIF1A KIRREL2 KL KLF10 KLF5 KLK3 KLK6 KRT14 KRT18 KRT8 L1CAM LAMA3 LAMP2 LBP LCN2 LCP2 LDHA LDLR LEPR LGALS12 LGALS3 LGALS3BP LGR5 LILRB4 LIPA LITAF LNPEP LPL LSP1 LSS LTBR LTC4S LUM LYN LYZ MAD2L1 MAFB MAFF MALL MAOA MAP3K8 MAPK1 MASP2 MAZ MBOAT2 MCF2L MCL1 MCM3 MEF2C MEOX1 MFGE8 MGMT MGP MITF MKI67 MLXIPL MLYCD MMP11 MMP9 MPG MPL MPO MR1 MRAS MSH5 MSR1 MST1R MTCH2 MYBL2 MYCN MYH2 MYH8 MYL7 MYLK MYOD1 NAE1 NAGLU NANOG NAV2 NCF1 NCF2 NCOA7 NDRG4 NET1 NEURL3 NF2 NFATC1 NFE2L2 NFKB1 NFKBIB NGF NID1 NOCT NOS2 NOS3 NOTCH1 NOTCH3 NPC1L1 NPPA NPY NR1D1 NR1I3 NR2C1 NR3C1 NR4A1 NR4A2 NR4A3 NRAP NRARP NRN1 NSD2 NSF NT5E NTS OAS1 OAS2 OASL OGA OGN OMP OPRM1 ORAI1 OSMR OXR1 P2RX7 P4HA1 PADI1 PAX3 PCDH7 PCLO PCOLCE PCSK1 PCSK2 PCTP PDE3B PDLIM2 PENK PGR PIM2 PIP5K1A PLAC8 PLAU PLAUR PLCB1 PLD1 PLIN2 PLIN3 PLIN4 PLIN5 PLTP PLXNA2 PNPLA2 POLR2C PPARA PPIC PPP1R14A PPP1R1B PRC1 PRDM16 PRDX6 PRKCD PRKG2 PRL PRLR PROCR PSIP1 PSMB8 PSMB9 PTCRA PTGS1 PTGS2 PTHLH PTN PTPN6 PTPRC PTTG1 RAB5A RAB7B RAC2 RARA RARRES2 RASA1 RASGRF1 RB1 RBP1 RDH5 RECK REST RET RGS16 RGS4 RHOB RIPK1 RNF19B RNF213 RNF38 RORA RPE65 RRM1 RSPO3 RTN4 RTP4 RUNX1 RXRG S100A4 S100A8 S100A9 SALL4 SAR1A SAT1 SCG2 SCTR SDC4 SDK1 SEC23A SELE SELPLG SEMA3C SEMA3E SERINC1 SERINC2 SERP1 SERPINA1 SERPINA3 SERPINE1 SERPING1 SETD2 SF3B3 SFI1 SGK1 SGSM3 SH3RF1 SHH SIRT1 SKIL SLC11A1 SLC18A3 SLC22A4 SLC27A5 SLC29A1 SLC2A3 SLC2A4 SLC2A5 SLC31A1 SLC38A2 SLC39A10 SLC3A1 SLC4A7 SLC6A12 SLC6A6 SLC7A11 SLC7A5 SLC9A3 SLFN5 SLPI SMAD9 SMAGP SMARCC1 SMC2 SMO SNRPN SOCS3 SOD3 SORCS3 SOX9 SP110 SPACA9 SPAG4 SPARC SPOCK1 SPOP SPP1 SQOR SRC SREBF1 SREBF2 SRP54 SRSF3 SSBP1 SST SSTR2 ST18 ST3GAL1 STAT3 STK10 STMN1 STRA6 STX3 STXBP5 SYCP1 SYNPO TAP1 TAP2 TAPBP TBP TBX21 TBXAS1 TCF12 TCF3 TEAD1 TERT TF TFRC TGFB1 TGFB2 TGFBI TGFBR1 TGFBR2 TGM1 TGM2 TH THBD THOC1 THY1 TIMP1 TIMP2 TK1 TLR2 TLR4 TLR6 TM4SF1 TMEM176A TMEM176B TMEM98 TNFAIP6 TNFAIP8 TNFRSF1A TNNC2 TP63 TP73 TPM3 TRAF2 TRAF6 TREM1 TRH TRIM14 TRPC6 TRPM3 TSPO TTF2 TWIST1 TYMP UBA7 UBD UBL3 UCP2 UCP3 UFD1 UGT1A6 USP18 UTRN VAMP5 VAMP8 VAV3 VCAM1 VEGFA VEGFC VIM VIP VLDLR VPREB1 VSNL1 VTI1A WARS1 WEE1 WNT10A WNT9A WTAP XAF1 XDH XIAP YWHAE ZFP36L1 ZNF367

Column: 13024_2016_87_MOESM5_ESM.xlsx-Table_S13-Unnamed_2
Genes (232): ABCA4 ACAT2 ACE ACTA2 ADRB3 AGRP AGT AHCY AHNAK AKR1C3 ALAS2 ALDH1A2 ALDH1A3 AMY2B ANGPT2 ANGPTL4 ANGPTL7 ANK3 ANXA1 AQP1 AVP AXIN2 BATF2 BGLAP BMP6 C1QTNF5 C1R CALHM6 CALML4 CAMP CCL17 CCL2 CCL4 CD274 CD40LG CD68 CD74 CDH1 CEACAM1 CGA CH25H CHRD CIDEA CLDN2 CLDN4 CLIC6 CMTM4 COL8A1 COL8A2 CPT1A CSF1R CSF2 CSHL1 CSTA CTSD CXCL10 CXCL13 CYP17A1 CYP1B1 CYP3A5 CYP4F2 DAPK2 DBH DCN DIO3 DLK1 DUSP1 DVL3 E4F1 EGF EGR1 ENPP2 EOMES EPHX1 ESR1 FBLN1 FGF10 FMN1 FOLR1 FOS FOXC1 FOXO3 GAL GAS1 GATA3 GBP2 GBP5 GBP6 GFAP GJB2 GLI1 GNAO1 GNAS GPX3 GREB1 GRIA2 GRM5 HADHA HLA-A HLA-DOA HLA-DQA1 HLA-DRB5 HMGA1 HMGCS2 HOMER1 ID1 IFI16 IFITM3 IGF1 IGF2 IGFBP2 IL10 IL12RB1 INMT INSR ITGAV ITGB2 KCNE2 KDR KISS1 KITLG KL KLK3 KRT14 KRT18 KRT8 LBP LCN2 LEP LEPR LGALS12 LGALS3BP LGR5 LTF LY6E MAPK1 MARCKSL1 MBP MCF2 MEOX1 MGP MMP9 MPO MST1R MVD MYL7 NANOG NAV2 NPPA NR1I3 NR4A1 NR4A2 NR5A2 NTF3 NTS OAS1 OMP OTX2 PCDH19 PCOLCE PDE4B PDLIM2 PER1 PLTP POMC PPARA PPP1R1B PRKCD PRL PRLR PROCR PSMB8 PSMB9 PTGS2 PTPRO RAMP3 RARB RASD1 RBP1 RDH5 RET RGS4 RIPK4 RORA RORC RXRG S100A8 S100A9 SCG2 SCUBE2 SDC4 SELPLG SEMA3B SERPINA1 SERPING1 SFRP1 SLC13A4 SLC4A2 SLC4A5 SLC7A5 SNAI1 SOSTDC1 SPARC SPHK1 SULF1 SYCP1 TAC1 TAP1 TBCA TBX21 TGFBR2 TH THBD TM2D3 TNFRSF1A TNFSF10 TP73 TRH TRIB1 TRPC4 TRPM3 TTR TWIST1 TWIST2 UBD USP18 VCAM1 VEGFC VEGFD WNT6 WNT9A XDH

Column: 13024_2016_87_MOESM5_ESM.xlsx-Table_S13-Unnamed_4
Genes (278): ACE ACTA2 ADAMTS9 ADORA2A ADRA2C AFP AHNAK ALDH1A2 ALDOA ANXA1 APOA2 APOBEC3B APOC2 APOE AQP1 AR ARL4C AURKA AURKB AVP BCL11A BCL3 BDNF BLNK BMPR2 C1R C3 CABIN1 CAMK2B CAMP CAT CAV2 CCND3 CCNF CCNT1 CCR5 CD1D CD4 CD46 CD74 CD79A CDKN2A CDON CFTR CHAT CITED4 CKAP4 CLIC6 CMPK2 CNFN COX4I2 CPB2 CPE CREB1 CREBBP CRIPTO CRP CSDC2 CSF1 CSF2 CXCL6 CYP17A1 CYP2C9 DCN DCX DDX3X DDX5 DHCR7 DLEC1 DLX3 DTX3 DVL3 DYRK1B EDN1 EDN2 EFNA1 EGF EOMES EPAS1 EPN1 ERMAP ESR1 FAS FBLN1 FCGR2B FGF10 FGF2 FGF23 FGFR3 FGL2 FMN1 FMN2 FOLR1 FOS FOSL2 FST GATA3 GBE1 GBP6 GBX2 GFAP GIGYF1 GIMAP4 GJB2 GRIN1 GRIN2A GSTA5 H4C16 HAP1 HAS2 HDGF HLA-A HLA-DRB5 HOMER1 HPRT1 HSD3B1 IFI30 IFIH1 IFITM3 IFNA4 IGF1 IGF2 IKZF2 IL1RN IL6 IRF6 IRS1 ISL1 ITGA3 ITGA4 ITGA5 ITGB8 JUNB KAT2B KCND3 KCNE2 KCNJ3 KDR KIF1A KITLG KL KLF5 KLHL4 KLK3 KRT18 LCAT LCN2 LDHA LEPR LGALS3BP LGR5 LHX5 LPL LTF LUM LY6E MAPK3 MCM6 MEF2A MITF MPO MRAS MST1R MYBL2 MYC MYH1 MYH3 MYH8 MYLK3 MYOD1 NANOG NF2 NOCT NOS2 NOTCH1 NPPA NR1D1 NR1I3 NR3C1 NR4A1 NRN1 NT5E OGA OGN OMP OPRM1 OTX2 P4HA1 PBX1 PDE3B PDK2 PDYN PFKL PGF PKHD1 PLCB1 POLR2A POLR2C POU2F2 PPP1R14A PPP1R1B PRKCD PRL PRLR PTGS2 PTN RAMP3 RARB RBBP4 RDH5 RGS16 RGS4 S100A8 S100A9 S1PR2 SCGB1A1 SCNN1A SDC4 SELE SELP SEMA3C SERPINF1 SESN2 SFI1 SLC13A4 SLC18A3 SLC25A5 SLC29A1 SLC2A4 SLC3A1 SLC7A11 SLPI SMAD6 SMOC1 SPOP SRP54 SYCP1 SYTL1 TAGLN TBX21 TCF12 TCF3 TCF4 TEK TERT TGFB1 TGFBR1 TH THBD THOC1 TIMP1 TLR2 TNFRSF1A TNNC1 TNNC2 TNNI1 TNNT2 TNNT3 TP53RK TP63 TPM3 TREM1 TRH TRPM1 TRPM3 TTN TTR TUBB3 TXNIP UCP2 USP19 UTRN VDR VPREB1 VTI1A WNT1 ZFP36L1 ZIC2

Column: 13024_2016_87_MOESM5_ESM.xlsx-Table_S14-List_of_DEGs_known_to_be_related_to_vitamin_D_action
Genes (141): ACAT2 ACTA2 ADRB3 AGT AHCY ALDH1A3 ANXA1 AVP AXIN2 BATF2 BMP6 C1R CALHM6 CAMP CCL17 CCL2 CCL4 CD274 CD40LG CD68 CD74 CDH1 CH25H CHRD CLDN2 CPT1A CSF1R CSF2 CSHL1 CSTA CTSD CXCL10 CXCL13 CYP17A1 CYP1B1 DBH DLK1 DVL3 EGF EGR1 ENPP2 EOMES EPHX1 ESR1 FGF10 FOS FOXC1 GAS1 GBP2 GBP5 GBP6 GFAP GNAO1 GRIA2 HADHA HLA-A HLA-DQA1 HLA-DRB5 HMGA1 HMGCS2 HOMER1 IFI16 IFITM3 IGF1 IGF2 IGFBP2 INMT INSR ITGB2 KDR KL KLK3 KRT14 KRT18 KRT8 LBP LCN2 LEPR LGALS12 LGALS3BP LGR5 MAPK1 MEOX1 MGP MMP9 MPO MST1R MYL7 NANOG NAV2 NPPA NR1I3 NR4A1 NR4A2 NTS OAS1 OMP PCOLCE PDLIM2 PLTP PPARA PPP1R1B PRKCD PRL PRLR PROCR PSMB8 PSMB9 PTGS2 RBP1 RDH5 RET RGS4 RORA RXRG S100A8 S100A9 SCG2 SDC4 SELPLG SERPINA1 SERPING1 SLC7A5 SPARC SYCP1 TAP1 TBX21 TGFBR2 TH THBD TNFRSF1A TP73 TRH TRPM3 TWIST1 UBD USP18 VCAM1 VEGFC WNT9A XDH

Column: 13024_2016_87_MOESM5_ESM.xlsx-Table_S14-Unnamed_2
Genes (176): ACTA2 ADAMTS9 AFP ALDOA ANXA1 APOA2 APOBEC3B APOC2 APOE AR ARL4C AURKB AVP BCL11A BCL3 BDNF BLNK C1R CABIN1 CAMP CAT CAV2 CCL2 CCNT1 CD1D CD74 CDKN2A CDON CFTR CHAT CMPK2 CPB2 CREB1 CRIPTO CRP CSF1 CSF2 CXCL6 CYP17A1 CYP2C9 DDX3X DDX5 DLEC1 DLX3 DTX3 DVL3 DYRK1B EDN1 EDN2 EFNA1 EGF EOMES EPAS1 ESR1 FAS FCGR2B FGF10 FGF2 FGF23 FGL2 FMN2 FOS FOSL2 GBE1 GBP6 GFAP GIGYF1 GRIN1 GSTA5 GSTM3 H4C16 HAS2 HDGF HLA-A HLA-DRB5 HOMER1 IFIH1 IFITM3 IFNA4 IGF1 IGF2 IKZF2 IRF6 IRS1 ITGB8 KAT2B KCND3 KCNJ3 KDR KIF1A KL KLF5 KLK3 KRT18 LCN2 LDHA LEPR LGALS3BP LGR5 LPL LUM MITF MPO MRAS MST1R MYBL2 MYH8 MYOD1 NANOG NF2 NOCT NOS2 NOTCH1 NPPA NR1D1 NR1I3 NR3C1 NR4A1 NRN1 NT5E OGA OGN OMP OPRM1 P4HA1 PDE3B PLCB1 POLR2C PPP1R14A PPP1R1B PRKCD PRL PRLR PTGS2 PTN RDH5 RGS16 RGS4 S100A8 S100A9 SDC4 SELE SEMA3C SFI1 SLC18A3 SLC29A1 SLC2A4 SLC3A1 SLC7A11 SLPI SPOP SRP54 SYCP1 TBX21 TCF12 TCF3 TERT TGFB1 TGFBR1 TH THBD THOC1 TIMP1 TLR2 TNFRSF1A TNNC2 TP63 TPM3 TREM1 TRH TRPM3 UCP2 UTRN VPREB1 VTI1A ZFP36L1

Column: 13024_2016_87_MOESM5_ESM.xlsx-Table_S15-List_of_DEGs_known_to_be_related_to_vitamin_D_action
Genes (55): ACTA2 ANXA1 AVP C1R CAMP CCL2 CD74 CSF2 CYP17A1 DVL3 EGF EOMES ESR1 FGF10 FOS GBP6 GFAP HLA-A HLA-DRB5 HOMER1 IFITM3 IGF1 IGF2 KDR KL KLK3 KRT18 LCN2 LEPR LGALS3BP LGR5 MPO MST1R NANOG NPPA NR1I3 NR4A1 OMP PPP1R1B PRKCD PRL PRLR PTGS2 RDH5 RGS4 S100A8 S100A9 SDC4 SYCP1 TBX21 TH THBD TNFRSF1A TRH TRPM3

Column: 13024_2016_87_MOESM3_ESM.xlsx-Table_S9-COMMON_DEGs_IN_AT_LEAST_3_OUT_OF_4_CONDITIONS
Genes (111): ACE ACTA2 AHCY ANGPTL7 AQP1 AQR ARL15 ATG4C AVP C1QB CABP5 CAPN11 CCL21 CCL8 CD300LF CD4 CD74 CDK5RAP1 CFL1 CLCNKB CPNE1 CPPED1 CRIPTO CYP17A1 CYP2F1 DCAF12L2 DCXR DNAJB8 DYDC2 FAM13C FKBP1A FMOD FMR1NB FOS FOXP1 GBP4 GBP6 GCNT1 GFAP GNG7 GOLGB1 GPNMB HEBP1 HERC2 HLA-A HLA-DRB5 IER5 IGF1 IGF2 IQSEC3 IRAK2 IRGM KCNJ6 KCTD11 KDR KRT18 LAMC2 LCN2 LGR5 LRIG1 LRP6 MRGPRG NANOG NLRC5 NPPA NTNG1 OCEL1 OMP OTX2 OXT PATJ PER1 PIGN PMCH PPIH PPP1R16B PRKCD PRL PRLR PRM1 PRSS37 RABGAP1 RGS9 RNASE4 RNASEH2A RS1 RXRG S100A5 SDC4 SHANK1 SHC4 SLC17A6 SLN SPATA31F1 ST6GALNAC1 STRAP SV2C SYN3 SYT10 TBX22 TIMM9 TNNT2 TRH TSPAN18 VILL VIPR2 VTI1A WDR86 WFDC13 ZNF616 ZNF669

Column: 13024_2016_87_MOESM2_ESM.xlsx-Table_S2-COMMON_DEGs_BETWEEN_CORTEX_AND_HIPPOCAMPUS_IN_WTVD_AT_M9
Genes (152): ACE ACTA2 AFF3 AHCY ANGPTL7 AP1S2 ATG4C AUH AVP BUB1 C3 CABP5 CAPN11 CARM1 CASS4 CATSPER4 CCL21 CCL27 CD1D CD300LF CD4 CD79A CDK5RAP1 CELF3 CFL1 CHD2 CHRM4 CIT CLCNKB CLEC4A CPB2 CPNE1 CPPED1 CRIPTO CYP17A1 DCAF12L2 DNAJB8 DYDC2 EIF2AK4 EPAS1 EPGN ERMAP ERMN FAM13C FKBP1A FMO5 FMOD FOXD2 FOXL2 FRMD3 GATAD2A GBP6 GCM1 GFAP GLOD4 GNG7 GOLGB1 GSTA5 H2BC18 H4C16 HCN2 HERC2 HLA-DRB5 HMBOX1 IGF1 IGF2 IQSEC3 IRAK2 IRF6 IRS1 KCNJ6 KCTD11 KDR KHSRP KIF12 KIF1A KIN KIRREL3 KLHL30 LACTB LAMA1 LEO1 LRP6 MAP3K5 MASP2 MDK MRGPRG MRPL55 MYO7A NANOG NCBP3 NFYA NHSL2 NOTCH1 NPPA NPTX2 OCEL1 OMP OXT PAPLN PATJ PER1 PIGN PMCH PNMA2 PPIH PPP1R16B PRKCD PRL PRSS37 PSAPL1 RABGAP1 RAVER1 RBBP4 REC8 RGS9 RHOH RNASE4 RREB1 RS1 RXRG SDC4 SDCBP SFI1 SHANK1 SHC4 SLC16A7 SLC17A6 SLC26A1 SLC45A3 SMO SMOC1 SPATA31F1 ST6GALNAC1 STK16 SV2C SYN3 SYT10 TBX22 TLR2 TMEM138 TNNC2 TNNT2 TRH TRIOBP TRPM1 TULP1 ULK3 YBX1 ZNF616 ZNF669 ZNF93

Column: 13024_2016_87_MOESM2_ESM.xlsx-Table_S3-SPECIFIC_DEGs_FOR_CORTEX_IN_WTVD_AT_M9
Genes (699): A3GALT2 AADAC ABCD1 ABHD12B ABHD4 ABRAXAS2 ACAT2 ACIN1 ACP1 ACP4 ACTN2 ADAMTS19 ADAMTS2 ADORA2A AFP AGXT2 AHDC1 AHNAK AIG1 AIRIM AKAP11 AKAP13 AKAP6 ALDH1A2 ALDH6A1 ALDOA ALOXE3 AMBP ANKK1 ANKRD11 ANKRD12 ANKRD13B ANKRD33B ANO2 ANXA1 AOC3 APOBEC2 APOC2 APOD APOE AQP6 AQR AR ARFGAP2 ARHGAP17 ARHGAP21 ARHGEF1 ARHGEF9 ARID4A ARL15 ARPP21 ASH1L ASPH ASXL2 ATAD5 ATP2B1 ATP2B2 ATP8A2 AURKA AURKB BARX2 BASP1 BBX BCHE BCL11A BCL7B BCLAF1 BDNF BICRA BLTP1 BMERB1 BMP2K BMPR2 BRD10 BTBD2 C11orf97 C16orf96 C1orf216 C21orf91 CABIN1 CACNA1A CACNA2D2 CACNB2 CALB2 CAMK2B CAP1 CAT CAV2 CAVIN1 CBFB CBLN1 CBY1 CC2D2A CCDC28A CCDC70 CCNA1 CCR5 CD2 CD46 CD74 CDC27 CDC5L CDHR1 CDK14 CDKN2A CDV3 CFH CFL2 CHRM2 CHRNA10 CHST8 CLCA1 CLCA2 CLDN4 CLEC1A CLEC1B CNN1 CNTFR COBL COL23A1 COL25A1 COMP CPA6 CPE CPXM2 CREB1 CREBBP CRLF1 CRP CRYBA1 CSF2 CSNK1A1 CSNK1G2 CSTF1 CTDNEP1 CTDSP1 CTNNAL1 CTXN3 CWC25 CWF19L2 CX3CR1 CXADR CYFIP1 CYP2F1 CYP2W1 CYTL1 DCAF6 DCLRE1C DCN DCX DDR2 DDX3X DDX5 DDX6 DECR2 DEGS2 DGCR2 DIAPH1 DIXDC1 DLG4 DLK1 DLX2 DNAAF9 DNAJC2 DNAJC21 DNAJC28 DOK7 DPYD DSCC1 DUSP18 DVL3 EBF1 ECE1 ECM2 EDEM3 EDN1 EFHC1 EGF EGFL8 EIF3C EIF4EBP2 EIF5 ELMO2 EMILIN3 EMP1 ENTPD8 EOMES EP300 EPN1 EPN3 ERC1 ERFE ETNK1 ETV1 EXOC7 EZH1 EZH2 FABP7 FAF1 FAM120C FAM133B FAM171B FAM20C FAR1 FBXL18 FBXL6 FBXO10 FBXW7 FETUB FGF10 FGF6 FGFR1OP2 FGFR3 FGL2 FIBIN FLACC1 FLRT1 FLYWCH1 FMN1 FMN2 FMNL3 FOLR1 FOS FOSL2 FOXD3 FREM3 FRG1 FRMD7 FSIP1 FTH1 FYB2 G2E3 GAA GATAD2B GBE1 GCNT1 GCNT2 GDAP2 GFRA4 GGA3 GIT2 GJB2 GMCL1 GML GNAL GNG4 GON4L GPNMB GPR160 GPR26 GPR6 GPR88 GPRC5B GPRIN3 GRIN2A GRM5 GRP GTF3C5 GUF1 H4C6 HACL1 HAO2 HAP1 HAS2 HCRT HDAC1 HDGF HDX HECTD4 HEPACAM HIVEP3 HK1 HOMER1 HOMEZ HOXB1 HOXC4 HPRT1 HS3ST4 HS3ST6 HSD3B1 HSPA12A HTATSF1 IDS IER5 IFI30 IFNA4 IKZF2 IL17RD IL1RN IL6 ILF2 ILRUN IMPACT INO80 INO80B INPP5E INSYN2B IRAG1 ISL1 ITGA4 ITGB8 ITM2A JAKMIP3 KAT2A KAT2B KCNA2 KCNC1 KCNC3 KCND3 KCNJ3 KCNK15 KCNRG KCTD2 KCTD8 KIF5B KIF6 KITLG KLHL22 KLK3 KLK7 KMT5A KPNA3 KRT222 KRT39 KRTAP20-2 KSR2 LAMC2 LAPTM5 LCA5L LCP1 LEPR LGALS8 LGI2 LGR5 LGR6 LHX6 LONRF3 LOXL3 LRBA LRIG1 LRRC10B LRRC2 LRRC30 LRRC49 LRRC8B LRTM1 LSAMP LUM LYPD1 LYPLAL1 LYST LZTS1 MACROD2 MAGI3 MAP2K4 MAP3K1 MAP3K10 MAPK6 MARCHF4 MARK4 MAS1 MC3R MCM6 MDFIC MEAF6 MED14 MED8 MFSD6 MGST1 MICAL3 MMP27 MOGAT2 MPP3 MPP7 MRPS25 MRPS26 MS4A15 MST1R MTNR1A MYC MYMK MYT1L MZT1 NAA50 NALCN NCAM2 NDC80 NEGR1 NELL2 NETO1 NF2 NFASC NFE2L3 NHLRC3 NIPAL4 NMB NOCT NOL9 NPHP1 NPRL3 NR1I3 NR2F2 NR4A1 NRN1 NSD1 NSUN6 NT5E NTNG1 NUDCD1 NUFIP2 ODF2 OGA OGN OMD OPCML OPRK1 OPRM1 OR2T6 OR2Y1 OR51T1 OR56A3 OR7G3 OR9Q1 OSBPL6 OSTM1 P2RX3 PA2G4 PARD3 PARVG PBX1 PCDH18 PCDHGA9 PDE1A PDE3B PDE4A PDE5A PDIK1L PDZD2 PDZRN3 PEG3 PFDN1 PFN1 PGAP3 PHACTR2 PHLDB2 PICK1 PIF1 PINK1 PIP4K2A PLCB1 PLCB4 PLCH2 PNMA8B PNP POFUT1 POLR1B POLR1G POU3F2 PPM1J PPM1M PPP1R1B PPP1R8 PPP2R2B PPP6R1 PRKAR2A PRKD3 PRKX PRPF38B PRPF40B PRPS1L1 PRRX1 PSME4 PTCH1 PTGS2 PTK7 PTN PTPN5 PTPN7 PTPRN2 PTPRO PTPRS RAB33B RAB37 RALGPS2 RARB RASD2 RBBP8NL RBM20 RBM39 RCBTB1 RD3 REM2 RERGL REXO1 RFC3 RFX3 RGS4 RGS7BP RHBDD1 RHCG RIF1 RIMS1 RNASEH2A RNF150 RNF214 RNPS1 ROR2 RRP12 RRP1B RSRC1 RTP2 RTRAF RUBCNL RUFY2 RUFY4 S100A5 S1PR2 SCGB1A1 SCGN SCN4B SCTR SDF4 SEC14L3 SECISBP2L SELE SELP SEMA3C SEMA5B SENP7 SERPINA9 SERPINF1 SESN2 SEZ6L SH2B2 SH3BGRL2 SH3RF2 SHISA3 SHISA8 SHLD2 SIRT4 SIX1 SLC13A4 SLC16A14 SLC22A15 SLC22A2 SLC23A3 SLC24A4 SLC25A5 SLC26A4 SLC29A1 SLC2A4 SLC31A2 SLC35E2B SLC3A1 SLC45A4 SLC49A4 SLC75A1 SLC7A11 SLC8A3 SLFN13 SMAD6 SMARCD1 SNAP23 SND1 SNX31 SORCS1 SOX1 SP140 SP8 SPARCL1 SPCS2 SPOP SRP54 SRSF11 ST3GAL2 ST6GALNAC5 ST8SIA3 STAU2 STEAP2 STMN1 STRC STX2 SYF2 SYNE1 SYNE2 SYNM SYNPO2 SYT2 SYT6 SYTL1 TACR2 TAF3 TBC1D16 TBL1X TBX21 TBX6 TCF12 TCF3 TCF4 TCHHL1 TEC TEK TEKT1 TES TEX12 TGFBR1 TH THBD THOC1 THRAP3 THSD7B TIA1 TIMM9 TIMP1 TLL1 TMEM135 TMEM212 TMEM268 TMEM94 TMPRSS11D TNNC1 TNR TNRC18 TOX3 TP63 TPH1 TPM3 TRDMT1 TRDN TRHR TRIM25 TRIM68 TRIP11 TRO TSHZ2 TSPAN18 TSPO2 TSPYL1 TTC16 TTC19 TTC27 TTC39C TTC7A TTI1 TTLL1 TTLL7 TTR TUBA1B TUBB3 TUBB6 TXLNA TXNIP UACA UBE2J1 UBE2M UFM1 UNC13C USP19 USP34 USP36 USP48 UTP14A UTRN VAMP3 VDR VIPR2 VPS13C VWF WASF2 WDR31 WDR86 WNT6 WWC1 XKR6 ZBTB38 ZBTB7A ZBTB8A ZC3H13 ZC3HAV1 ZDHHC1 ZFP36L1 ZIC2 ZIC4 ZMYND8 ZNF292 ZNF397 ZNF420 ZNF423 ZNF442 ZNF445 ZNF551 ZNF585A ZNF593 ZNF618 ZNF627 ZNF664 ZNF691 ZNF778 ZWINT

Column: 13024_2016_87_MOESM2_ESM.xlsx-Table_S4-SPECIFIC_DEGs_FOR_HIPPOCAMPUS_IN_WTVD_AT_M9
Genes (626): A4GALT AAAS ABCA2 ACHE ACTL6B ACTN1 ACYP2 ADAM11 ADAMTS9 ADI1 ADISSP ADRA1B ADRA2C AGMO AKAP7 ALAD ALDH3A1 ALG3 AMDHD2 AMN1 ANG ANKRD55 APH1B APOA2 APOBEC3B AQP1 ARF5 ARFIP2 ARHGAP1 ARHGAP10 ARHGAP33 ARHGEF11 ARHGEF40 ARID1A ARID3B ARL4C ARMC2 ARPC4 ARRDC4 ASB12 ASPSCR1 ASTN2 ATAT1 ATP2B4 AUTS2 BAIAP2L2 BAP1 BCL2L14 BCL2L15 BCL3 BCL9L BFSP1 BIN3 BLNK BMP1 BPIFB1 BUD23 C11orf16 C19orf38 C1QB C1QL1 C1QTNF4 C1R C1orf159 C2CD4A C2orf76 C4orf33 C6 CA10 CA4 CACNA1H CACNG7 CALCOCO1 CAMK1 CAMK2N1 CAMP CARMIL3 CASP14 CCDC136 CCDC18 CCDC57 CCDC82 CCND3 CCNF CCNT1 CD164L2 CD300LG CD34 CD5L CDCA7 CDKL3 CDON CDYL2 CEACAM16 CEP250 CFTR CHAT CHRNA2 CHRNB4 CHST10 CHST13 CITED4 CKAP4 CLCN5 CLIC6 CLPTM1 CMPK2 CMTM7 CNFN CNN2 CNNM3 CNTLN COL11A1 COL16A1 COL28A1 COPE COX4I2 CPNE9 CRHR2 CRISPLD1 CSDC2 CSF1 CSTA CTDSP2 CTXN1 CUEDC1 CXCL6 CYB5R4 CYP2C9 CYP46A1 CYP4F2 CYP4F8 DCAF4 DCHS1 DCXR DDI1 DDR1 DEF6 DEPP1 DHCR7 DHTKD1 DLEC1 DLGAP2 DLX3 DMKN DPF1 DPP6 DRC3 DSCAML1 DSP DTX3 DYRK1B EBF3 ECRG4 EDN2 EFCAB9 EFHC2 EFNA1 EGLN2 EHD3 EIF4G3 ENKUR EPC2 EPHA10 EPHX3 EPPIN EPX ERCC6L ERICH5 ESR1 ETV4 EXD1 F10 FAAP100 FAM234B FAM53B FAS FBLN1 FBN2 FBRS FBXO24 FCGR2B FCRL5 FDXACB1 FGF2 FGF23 FIGNL1 FKBP8 FSIP2 FST FUZ FXYD7 FZR1 GAB3 GABBR2 GALNS GAPT GAS2L2 GATA3 GATA5 GBP4 GBX2 GDF1 GIGYF1 GIMAP4 GLP2R GMPS GNG8 GOLT1A GPR151 GPR157 GPR4 GPS2 GRIA1 GRIK5 GRIN1 GUCY1A2 GXYLT2 H2BC1 H2BC17 HAPLN4 HEBP1 HES7 HESX1 HEXD HEXIM2 HIPK3 HLA-A HSF4 HSPBP1 HTRA4 IDUA IFIH1 IFITM3 IGFBPL1 IGSF9 IGSF9B IMPG1 INA INCENP INPP4B IRGM IRX4 ITGA3 ITGA5 JOSD2 JUNB KATNIP KCNA1 KCNA6 KCNE2 KCNH4 KCNQ2 KCTD13 KDM5C KIDINS220 KIF19 KL KLF5 KLHDC7A KLHDC8A KLHL4 KLK10 KRIT1 KRT1 KRT18 KRTAP10-7 LALBA LAMTOR3 LBH LCAT LCN2 LDHA LEF1 LFNG LGALS3BP LGALS9B LHFPL4 LHX1 LHX5 LIG3 LIN28A LMNTD1 LPL LRIG2 LRRC19 LTBP2 LTF LY6E MAFA MAGEB16 MAP1LC3A MAP3K6 MAP6D1 MAPK1IP1L MAPK3 MARCHF1 MARK2 MAZ ME3 MED12L MED16 MEF2A MEF2B MEI1 MEIS3 METTL17 MFAP3 MICAL2 MITF MORN1 MPG MPL MPO MPP2 MRAS MT-ND6 MTG1 MTHFD2L MTR MTUS1 MYBL2 MYG1 MYH1 MYH3 MYH4 MYH8 MYL1 MYL10 MYL4 MYLK3 MYO18A MYO18B MYOD1 MYPOP NACC1 NANOS2 NANOS3 NAP1L4 NCS1 NDN NEK5 NFIC NFIX NHERF1 NHLH1 NINL NIPSNAP2 NKAIN1 NLE1 NLRC5 NLRP5 NMBR NNAT NOS2 NOTUM NOVA2 NR1D1 NR2C2AP NR3C1 NRG2 NSF NSMAF NXNL1 OCA2 OGFOD1 OPLAH OR2Z1 OTX2 P4HA1 PABPC4L PANX2 PCBP4 PCDH1 PDE4DIP PDE6G PDE6H PDK2 PDXP PDYN PEMT PFKL PGF PGLYRP1 PHGDH PIK3R2 PINX1 PKHD1 PKP3 PLA2G2F PLEKHJ1 PLEKHO2 PLPPR2 PLTP PLVAP PNKD PNLDC1 PODXL2 POLR2A POLR2C POU2F2 POU4F1 PPFIA3 PPP1R14A PPP1R14C PPP1R3B PRCP PRLR PRRC2A PSMB7 PSTPIP1 PTCH2 PTPRJ PYCR1 RAB11B RAC3 RAD54L2 RADIL RAI1 RALGPS1 RALY RAMP3 RANBP17 RANBP9 RAPSN RBM27 RBP3 RDH12 RDH5 REEP2 REM1 RETREG2 REX1BD RFESD RFX7 RGMB RGS16 RGS20 RHBDF2 RHOBTB1 RHPN2 RNF123 RNF41 RPH3A RPL26 RPS6KA3 RPUSD1 RRP9 RTL8B RXFP3 S100A1 S100A8 S100A9 SCAF8 SCN8A SCNN1A SDAD1 SDR39U1 SEMA4G SEMA6B SEMA6C SERINC2 SERPINA11 SERPINH1 SFMBT1 SGK2 SGSM3 SHISA2 SIPA1L2 SIRT6 SLC18A3 SLC25A18 SLC25A23 SLC25A3 SLC25A40 SLC27A3 SLC35E1 SLC38A4 SLC38A5 SLC38A7 SLC39A4 SLC4A7 SLC4A9 SLC5A3 SLC5A7 SLC5A8 SLITRK6 SLN SLPI SMARCC1 SNCB SNTB2 SORBS3 SOX10 SOX13 SPON1 SQSTM1 SRGAP2 SRM SRPRB SRPX2 SSBP4 SSH1 SSTR5 STAM STC1 STEAP1 STEAP3 STRAP STXBP5L SUN5 SYCP1 SYT3 SYT9 TADA3 TAF10 TAGLN TAOK2 TBC1D12 TBC1D20 TBC1D22B TBC1D30 TCERG1L TEAD1 TEDC2 TERT TFPI TFPT TGFB1 TGM3 THOP1 TIMD4 TJP3 TLE1 TLE5 TLR1 TLR7 TM4SF5 TMEM106C TMEM108 TMEM140 TMEM145 TMEM161A TMEM184A TMEM192 TMEM198 TMEM215 TMEM37 TMEM72 TMIE TMPRSS11A TMPRSS7 TNFRSF18 TNFRSF1A TNFRSF25 TNFSF12 TNNI1 TNNI2 TNNT3 TOMM6 TOX4 TP53RK TPST2 TRAF4 TRAPPC9 TREM1 TRIM11 TRIM3 TRIM5 TRIM62 TRIP13 TRMT2B TRPM3 TSC22D4 TST TTC5 TTLL2 TTN TUBA3E UBL3 UBL7 UBN1 UCP2 UGT2A3 UPF1 USH1G USP8 VANGL1 VAT1 VAX2 VGLL2 VILL VPREB1 VTI1A WARS2 WDR6 WDTC1 WFDC2 WFIKKN2 WNT1 WNT16 WNT9B WSCD2 WWOX XPO4 YWHAB ZC3H3 ZCWPW2 ZFP57 ZFP64 ZFYVE28 ZGLP1 ZIC1 ZMYM2 ZNF169 ZNF282 ZNF362 ZNF395 ZNF488 ZNF503 ZNF560 ZNF580 ZNF692 ZNF790 ZNF791 ZSCAN2

Column: 13024_2016_87_MOESM2_ESM.xlsx-Table_S5-COMMON_DEGs_BETWEEN_CORTEX_AND_HIPPOCAMPUS_IN_TGVD_AT_M9
Genes (128): AHCY ALAS2 AP4S1 AQP1 AQR ARL15 ARL16 ATG4C AVP C19orf53 C1QB C1QC CACNG1 CALCB CALML4 CCL17 CCL2 CD68 CD72 CD74 CDK5RAP1 CGA CLEC7A CPNE1 CSHL1 CYP2F1 DCXR DEPP1 DNAJB8 DTL EGR1 FAM32A FKBP1A FMO2 FOS FOXO3 GAL GALK2 GARIN5A GBP2 GBP4 GBP5 GBP6 GBP7 GCNT1 GPAT2 GPNMB GPR101 GUSB HEBP1 HLA-A HLA-DQA1 HLA-DQB1 HLA-DRB5 HLA-E HLA-F HSPB3 ID1 IER5 IFI16 IQSEC3 IRGM KCNJ6 KDM5A KDR KLK6 KRT18 LAMC2 LCN2 LGR5 LRIG1 LRRIQ4 LRRTM4 MALL NANOG NINJ2 NLRC5 NR5A2 NTNG1 NTS OAS1 OCEL1 OMP OTX2 OXT PALMD PLA2G4E POMC PPP1R16B PRDM12 PRKCD PRL PRLR PROKR2 RBM47 RET RIMS3 RINT1 RNASE4 RNASEH2A RPL17 RSPO1 S100A5 SCGB3A1 SCUBE2 SDC4 SERPINA1 SLC25A34 SLN SPATA31F1 STRAP TAC3 TBXAS1 TIMM9 TOMM22 TRMT1 TSPAN18 UPK1B VILL VIPR2 VSIG8 VTI1A WDR86 WIF1 XDH ZBP1 ZBTB44 ZNF669

Column: 13024_2016_87_MOESM2_ESM.xlsx-Table_S6-SPECIFIC_DEGs_FOR_CORTEX_IN_TGVD_AT_M9
Genes (445): ACAT2 ACKR5 ACTA2 ADAMTS8 ADCY5 ADCYAP1 ADORA2A ADRB3 AGRP AGT AHI1 AKR1C3 ALDH1A2 ALDH1A3 ALKAL2 AMN AMY2B ANGPT2 ANGPTL4 ANK3 ANKK1 ANKRD13A ANKRD33B ANTXRL ANXA1 ARC ARHGAP36 ARHGAP6 ARL5C ASB4 ASCC2 ASGR1 ATP8B4 AXIN2 BAIAP3 BATF2 BATF3 BCAT2 BDP1 BGLAP C11orf87 C1QL3 CA8 CABP5 CACNG5 CALCR CALHM6 CAMP CAPN11 CAPSL CCDC160 CCDC3 CCL4 CD274 CD300LF CD4 CD40LG CD93 CDC42BPG CDH1 CDHR1 CDKAL1 CFAP300 CGN CH25H CHCHD4 CHRDL1 CHST8 CIDEA CLCA2 CLCNKB CLDN4 CLEC4C CNN1 CNNM3 COL4A1 CPNE2 CPNE7 CPNE9 CPPED1 CRIM1 CRIPTO CRLF1 CRTAC1 CRYBA1 CRYBA2 CRYM CSF2 CUEDC1 CWC22 CXCL10 CYP17A1 CYP1B1 CYP26B1 CYP39A1 DBH DCAF12L2 DCN DCT DDX4 DENND4A DERA DERL3 DIO3 DISP2 DLK1 DLL3 DMKN DNAI4 DNM2 DPH5 DUSP1 DVL3 DYSF E4F1 EBF2 ECEL1 EDN3 EGF ELF4 ELK3 EOMES ESR1 ESRP1 ESYT3 ETNK1 EXD1 EYA2 FAM43A FAM47E FBLN1 FERMT1 FEZF1 FGF10 FGF13 FHAD1 FHIP2B FIBCD1 FIBIN FMN1 FMNL2 FNBP1 FOXC1 FREM3 FRMD4A FSTL5 FUT7 FYB2 GABRA5 GABRG1 GAS1 GDF11 GGT1 GHRH GIMAP8 GJB2 GK2 GKN2 GLI1 GLRA2 GLRA3 GNAO1 GNAS GNG7 GPR88 GPX3 GPX6 GREB1 GRM5 GRP GYPC HADHA HAL HAP1 HCST HDDC3 HEMK1 HERC2 HFM1 HLA-DOA HMGA1 HMGCS2 HOMER1 HS6ST3 HTR2C IGF1 IGSF1 IL22RA1 ILDR2 INPP4B INPP5B INSR INSYN2B ITGAV ITGB2 ITIH2 ITPR2 IVNS1ABP JHY KALRN KCNA7 KCNG1 KCNH5 KCNH7 KCTD16 KCTD18 KIF26A KISS1 KLHDC8B KLK3 KRT14 KRTAP1-1 KXD1 LAX1 LEP LEPR LGALS12 LHX9 LRP6 LRRC10B LRRK2 LTF LY75 LYPD1 LZTS1 MADD MAGEL2 MARCKSL1 MAS1 MATN2 MBP MEGF11 MEGF6 MEOX1 MMP9 MNS1 MPO MRAP2 MRGPRG MS4A15 MST1R MUSK MYL1 MYL7 MYO18A MYT1L NAV2 NCBP2AS2 NCS1 NDN NDST3 NDST4 NEXN NGB NKAIN3 NKD2 NNAT NOTO NPAS3 NPY2R NR1I3 NR2F2 NR4A1 NR4A2 NRIP2 NRP2 NSG2 NTF3 ODAD4 OR2C1 OR9I1 OR9Q1 OVCH2 OVOL2 PALM3 PAPPA2 PARD3 PAX1 PBX1 PCDH19 PCDHGA9 PCSK5 PDE10A PDE4B PDE5A PDE8B PDIK1L PDLIM2 PDLIM5 PDZRN4 PER1 PGM5 PI16 PIGN PKP2 PLA2G3 PMFBP1 PNP POLG2 PPARA PPIH PPP1R1B PPTC7 PRDM15 PRM3 PRR5L PRSS37 PTPN7 PTPRO QRFPR QSER1 RABGAP1 RANBP3L RAPH1 RARB RASD1 RASD2 REM2 RFX6 RGS9 RHCG RIPK4 RNASEL RNASET2 RNF182 RORB RORC RS1 RSPO2 RTL4 RXRG S100A8 S100A9 SCAF8 SCML4 SCN3A SCN4B SCN5A SCN9A SCUBE3 SDAD1 SDCBP2 SEC14L4 SEC24D SERPINA9 SFMBT2 SFRP5 SH3RF2 SHC4 SINHCAF SIX2 SIX3 SLC17A5 SLC22A2 SLC25A22 SLC25A37 SLC26A4 SLC38A8 SLC6A12 SLC6A13 SLC6A3 SLC7A3 SLC8A3 SLIT1 SMG5 SMTNL2 SNAI1 SNRNP27 SP8 SPESP1 SPHK1 SPINK8 SPINT1 SPON1 SRCAP SRGAP3 ST6GALNAC1 ST6GALNAC5 STAC SUSD2 SV2C SYBU SYCP1 SYN3 SYT10 SYT2 SYTL4 TAP1 TBCA TBX2 TBX21 TBX22 TCAP TCP11 TEKT1 TENT5C TGFBR2 TH THBD THSD7A TMCO5A TMEM132D TMEM184A TMEM268 TMPRSS7 TNFSF10 TNNT2 TOGARAM2 TP73 TPBG TRHR TRIB1 TRMT112 TRPC4 TSHZ2 TSPAN1 TUB TUFT1 TWIST1 TWIST2 UCHL3 UCMA UCN3 UPB1 USP18 USP51 VAMP5 VAT1L VEGFC VEGFD WFIKKN2 WNT6 XIRP2 ZCCHC12 ZFHX2 ZFP92 ZIC1 ZIC3 ZIC4 ZMYND12 ZNF169 ZNF423 ZNF503 ZNF616 ZNF790

Column: 13024_2016_87_MOESM2_ESM.xlsx-Table_S7-SPECIFIC_DEGs_FOR_HIPPOCAMPUS_IN_TGVD_AT_M9
Genes (291): ABCA4 ABCB8 ABHD12B ACBD7 ACE ADAMTS19 AGTRAP AHNAK ANGPTL7 ANKRD34C APOL2 APOLD1 AQP6 BAIAP2L2 BCAM BCL2L15 BMP6 C14orf39 C1QTNF5 C1R CBLN2 CCL21 CD84 CEACAM1 CER1 CFL1 CHDH CHRD CHRNA4 CIMIP2C CITED1 CLDN2 CLDN3 CLEC18B CLIC6 CLTRN CMTM4 CNPY4 CNTN4 COL25A1 COL6A3 COL8A1 COL8A2 COL9A1 COX10 COX6B2 CPLX2 CPT1A CPXM2 CRH CRHR2 CRTAM CSF1R CSTA CTSD CTSZ CUTC CXCL13 CYP3A5 CYP4F2 DACH1 DAO DAPK2 DDR2 DNAI2 DNAI3 DSG2 DSP DUSP8 DYDC2 ECRG4 ENPP2 EPC1 EPHA8 EPHX1 F5 FAM13C FAM180A FARSA FMOD FOLR1 FRMD7 FZD10 GABRA6 GADD45GIP1 GALNT5 GATA3 GBX2 GCKR GFAP GNG8 GNL2 GOLGB1 GPR151 GPX8 GRIA2 GRID2IP GRSF1 GSTM1 GUCY2D H2AJ HCRT HES3 HGS HS3ST5 HSPBAP1 HYCC2 IFITM3 IGF2 IGFBP2 IGFBPL1 IL10 IL12RB1 IL17RC IL4I1 INMT INPP5E INVS IRAK2 IRX1 IRX2 IRX3 JAML KCNE2 KCNJ13 KCNK16 KCTD11 KIF5C KITLG KL KLHL32 KRT8 KY LARGE2 LBP LEF1 LGALS3BP LHX5 LINGO4 LIPI LOXL1 LRP4 LY6E LYPD6B LYZL1 MACC1 MAPK1 MCF2 MED16 MGP MSX1 MTMR14 MUTYH MVD MYL6B MYMK NECTIN4 NEIL2 NHLH2 NHSL1 NID2 NLRX1 NOCT NOD1 NPPA NR4A3 NTF4 NUP153 OCA2 ODAD1 OR2Z1 OR52M1 PALD1 PARVG PATJ PCOLCE PCP2 PDE6H PDP1 PICK1 PLA2G5 PLAC8 PLCB4 PLSCR5 PLTP PMCH POT1 POU4F1 PPP1R2 PRKCH PROCR PSMB8 PSMB9 PTCH2 PTGS2 PTPN14 RAB20 RAB37 RALGPS2 RAMP3 RAX RBP1 RDH5 RGS4 RGS8 RILP RND1 RORA SAMD4A SCG2 SCUBE1 SEC14L3 SECISBP2L SELPLG SEMA3B SERINC2 SERPINF2 SERPING1 SFRP1 SHANK1 SLC12A8 SLC13A4 SLC14A2 SLC16A8 SLC17A6 SLC18A3 SLC35D1 SLC35E1 SLC38A11 SLC38A12 SLC39A4 SLC48A1 SLC4A2 SLC4A5 SLC6A20 SLC7A5 SLC7A8 SLITRK6 SORBS3 SOSTDC1 SPACA9 SPARC SPEF2 SRGAP1 SRPK2 ST6GALNAC2 STEAP1 SULF1 SYT6 SYT9 TAC1 TAFA4 TBC1D8B TCF7L2 TEX11 TEX22 TIMD4 TJAP1 TLL1 TM2D3 TMEM119 TMEM72 TMPRSS11A TNFRSF1A TNNT1 TRH TRPM3 TRPV4 TRUB1 TTI1 TTLL3 TTR TUBA1C UBD UBLCP1 UBQLN3 USP8 VAMP8 VCAM1 VGF WBP11 WBP2 WFDC2 WFDC8 WNT3 WNT9A WNT9B XKR7 ZDHHC22 ZNF14 ZNF667

Column: 13024_2016_87_MOESM2_ESM.xlsx-Table_S8-Unnamed_0
Genes (23): AHCY ATG4C AVP CDK5RAP1 CPNE1 DNAJB8 FKBP1A GBP6 HLA-DRB5 IQSEC3 KCNJ6 KDR NANOG OCEL1 OMP OXT PPP1R16B PRKCD PRL RNASE4 SDC4 SPATA31F1 ZNF669
